Source: Rummagene, which extracts columns of genes from supplementary tables. Genes are given as human symbols even where the study used another organism, and not in the table's order.

Genes (554): NDUFS8, LRRIQ3, C17orf58, DNAJC18, LAMB2, CYB5D2, CTDSP2, MTCL3, DRAM1, CHST11, TAPT1, TMX4, TYW2, QNG1, LRRC23, RNH1, KIF13A, TPBG, POP1, TUBA1C, INSR, ZNF587B, CAMLG, XRCC6, ATG16L1, TMEM17, MED18, NEU3, SAAL1, DLX4, TPT1, SLC6A9, LIPA, UBA1, NHSL1, LCA5, PYGB, SMAD6, KBTBD4, PKIA, EPX, COMMD4, SKIC8, AP1S3, STK16, CACNA1B, PROK2, CEP104, SPPL2A, PIGV, MT1X, MIF4GD, RBM18, LRP12, ARHGAP35, AKT3, TNFRSF9, HDDC2, HAUS4, TIGD6, RBM25, SERHL2, HEATR1, FABP5, TARBP1, TP53RK, GCNT1, PSMG4, NSMF, SLC26A2, ECHDC1, NOL6, CCDC7, KHDRBS3, RNF122, COQ3, GMEB1, ILF2, TRIM52, PDP1, TBX4, SLC30A4, UNKL, KLF10, ATP5MC1, PCMTD2, PHC1, NDUFS6, TTLL1, TCP11L1, ADAMTS17, DCLK1, ADRM1, ZCWPW2, PRMT5, ABHD12B, PCK2, METTL3, TUBB1, PDCD2, ATG16L2, CLGN, PAN2, TRIM13, PTPDC1, ZMIZ2, PES1, ARLN, FAXDC2, WDSUB1, ST6GALNAC6, PSMD2, EFCAB11, CCPG1, RAB9A, PDE4A, GSPT2, NAXD, HDAC6, MLLT10, B3GLCT, GTF3C5, TMEM151A, ANLN, WDR77, EPM2A, UBTD2, THAP2, DSC2, PARP16, IFNGR1, XPC, GLYCTK, MIDN, ABHD1, SMAD7, FOSL2, UBAP2L, RUVBL2, KCTD19, ARL3, SH3YL1, TNFRSF8, SOX6, LIMCH1, RAB11FIP2, PARD3B, SUPT5H, EXD2, SCN2A, CARF, FTSJ3, TPP2, ANOS1, AGAP9, PSMD3, BCL2L1, HSD17B10, CBX6, IFIT5, LIMK1, ZNF442, OSTN, SLIRP, ZNF25, SNX5, P3H2, BHLHE40, AMMECR1, RAB33B, PREX2, BICRAL, ARB2A, LARP6, ETFBKMT, ECM1, DPP9, ZBED4, SHOX2, EBF4, LRAT, CCDC71L, OARD1, ZNF438, EXOC4, PRSS12, FBXL5, GCAT, MINDY2, UHMK1, VHL, ADPRM, PABPC4, ZC3H7B, DCLK2, FUT1, LRRC4, LMBRD2, CALCRL, CNPY4, RDH14, PTX3, PCID2, TINCR, ZNF624, EMILIN2, C1orf21, HSPA13, PPM1F, PRDX1, PTPRZ1, CEBPG, EIF2B5, RHOQ, MTURN, PIGH, TTBK2, TMEM117, MRPS7, ITGB1, WIPF2, SCAMP5, ZNF524, TCEAL1, NOAZFP, OGDHL, CARMIL3, GET1, LYSMD3, TSHZ3, LGALS8, ARFGEF3, HARS1, AMACR, KBTBD2, FZD6, RAD52, STK36, LRRC59, ADAMTS13, FOXN3, DNAJC2, CETN3, EPHX4, U2AF2, CAP1, SNRNP70, CGGBP1, FAM177A1, TRMT10A, RINT1, POLR3G, LYRM9, R3HDM2, S100A1, HHAT, ZNF354C, RPA4, DMAC2L, TLR5, METTL1, GEMIN8, IPO4, CCT3, CLSTN2, UFM1, HARS2, BCDIN3D, TARDBP, QTMAN, C1GALT1, SLC38A1, NUDC, LIFR, TGFBR1, HSP90AB1, GANC, NUP98, TAF1D, TRPC1, HASPIN, LZTS3, HMGN4, SRRT, PSMB2, CCDC15, KLHL41, USF3, PRP4K, NECTIN3, RBSN, TRIB3, HACE1, CRACD, BPNT2, SLFNL1, CLUL1, IGBP1, SECISBP2, BCAT2, DRC2, BOLA3, CCDC191, CYBB, LRRC27, PISD, PLCD1, SEMA6A, NMNAT3, DRG2, EIF1B, DNAJC21, KCNB1, KLHL3, CBLN3, USP40, SELENOH, NR1D2, VAMP2, NSD2, BTN2A2, LAMP1, ADO, RGS12, RETREG1, SLC35A5, ZDHHC4, BACH1, CPNE7, TOP3B, HSF2BP, TCEANC, CXCL8, GOLPH3, DNASE2, DDX1, P4HA2, SERTAD4, RCOR3, VCF2, COL14A1, MOAP1, EIF2AK4, USP15, LPCAT1, ABCC11, SPPL3, LYSMD1, NR2C1, RABGGTB, RETSAT, YPEL1, KCNB2, RP2, TMEM128, TMEM225B, CCDC89, RNF139, SLC41A3, IGSF9, GNA13, ADAT2, FIRRM, MAF, KCNJ8, CTIF, MED11, EPHA8, LETMD1, FNDC3B, C4orf46, HESX1, CCDC170, PRKAR1B, TTC14, AAAS, ARHGAP27, FSD2, S100PBP, CDC37, SHB, EDC4, ZNF682, B3GALT9, KPNA2, TRMT1, GNAZ, ABCC5, PRMT7, ADI1, CARS2, FCGRT, CPT1C, BMS1, TPM3, SLC25A39, MRI1, HMOX1, ARHGAP32, RSRP1, WDR76, TRIM28, ATOX1, NOL11, PIGP, ALYREF, ATAD3B, NCOA7, ANTXR2, FOSB, TINF2, SYNE1, TMEM229B, CSTF2, IPO5, PLEKHB2, KLF9, CCDC127, CUL4A, SNX30, RELB, INIP, KAT2A, CCL20, CYB561D2, MMAA, GLIPR1L2, EIF2B3, TFDP1, SLC39A9, FASN, KIAA0232, FKBP11, POLI, SULF1, AFF3, IL6ST, H1-0, SNRK, PIM1, ROBO2, STIP1, CCDC80, LYPD3, ID1, ACOT7, INHBA, RBM42, KDM6B, RNASE4, ERMARD, WDR75, GREB1L, ANKRD24, BTG1, SIAH1, ETV4, CDK5RAP1, RAD9B, SAV1, WNT3, UNC119, NME1, HSPA8, MYH9, QARS1, PPP2R3A, SRR, PDCD11, ZBTB1, AGAP6, PASK, RTN2, CCT7, VARS1, AGTPBP1, GJB7, SMC1B, CEP63, BCS1L, DIRAS1, FAM161B, NSMCE3, RANGAP1, ZBED3, PPP2R1A, SLC2A12, CYP27C1, CFAP20DC, KDM4D, BRMS1, SH3GL1, FAM50B, GXYLT1, TTLL12, ENO1, C5orf24, KAT6B, BNIP3L, SCML1, HDAC11, IMPDH1, VCP, GLB1L, SSH1, KIAA0408, AKNA, CSGALNACT2, ZBED5, ALDH1L1, MORN5, SAT2, ACE2, TMEM68, SLC37A4, GAP43, OTULINL, CCDC174, DNAJC14, NUTM2G, ZNF627, CCND3, CLDND1, ZIC3, TPP1, ABCE1, PNN, AP2M1, MYCBP, ZNF85, TFDP2, DENND4B, PNPLA8, BLMH, KHDC4, LAS1L, RIBC2, MDK, PSD3, PSMC4, EIF1, STARD4, DENND2A, ZBTB38, NOSIP, SPIN1, JHY, CHAC1, ZNF862, CRYZ, DNAJC1, ANKRD52, AGFG1, RIMS2
Column: NIHMS979941-supplement-7.xlsx-Table_S5-gene
Caption: differentially expressed in clones monoallelic for the SNP versus wildtype controls (Supplementary Figure 7c, **Supplementary Table 5**)

Paper: PMC6119105
